Paper: PMC11810119
Source: Rummagene, which extracts columns of genes from supplementary tables. Genes are given as human symbols even where the study used another organism, and not in the table's order.

Column: biolopen-14-061811.nxml-Table_1-Gene_name
Genes (94): ANK3, SLC25A1, PARD3B, PICALM, KANK2, PPP1CB, CRK, LIMA1, CD2AP, EPB41, RASSF8, XRN1, SF1, ABLIM3, LPP, PDLIM5, LAD1, PPL, PLEKHA5, SORBS1, TLN1, LMO7, PTPN11, FRMD4B, PXN, SHROOM2, PLEKHA6, DVL3, VCL, CRKL, SIRT2, DBNL, PFKL, EIF4ENIF1, FLNB, LASP1, KIAA1217, LUZP1, PDLIM7, TP53BP2, USP7, MYO1B, UTRN, CLMN, EPB41L1, DIAPH2, WDR11, HNRNPK, DPYSL2, USP6NL, TJP2, ISG15, ARHGAP29, PTBP1, LRRFIP1, KIAA1671, ABR, SIPA1L1, ZYX, NEDD4L, CTNND1, ABLIM1, FAM91A1, ARHGAP32, SH3KBP1, OAS1, COBLL1, TJP3, SWAP70, NECTIN2, ABLIM2, SHROOM3, CTTN, CGN, CORO1C, ERBIN, RAP1A, CTNNA1, SORBS2, NHSL3, CRIP2, NECTIN3, VASP, SH3RF1, DLG1, STAT3, NCK1, TRIM25, VCPIP1, SCRIB, TJP1, CNOT12, SEPTIN9, EPS8L2

Column: biolopen-14-061811.nxml-Table_2-Gene_name; biolopen-14-061811.nxml-Table_3-Afadin-BL_full_list; biolopen-14-061811-TableS2.xlsx-Lists-Afadin-BL_Interactors_from_Table_2
Genes (106): ARHGAP29, TXNL1, MARK2, RAP1A, GAB1, RSU1, EPB41L1, PLEKHA7, ANK3, LAD1, EPS8L2, ACSS1, LASP1, PRUNE1, PARD3, SORBS2, CTNNA1, GRB2, EIF4B, FAM91A1, PPP1CB, PKP4, ARHGAP32, NECTIN2, CRKL, RRBP1, ANXA1, SWAP70, CXADR, RAB5B, EXOC3, TJP3, PPL, CDK6, CTNND1, PTBP1, PAK4, DDX17, CSNK1A1, ERBIN, NCK1, SNAP23, SCRIB, MAGI3, CARMIL1, SORBS3, TP53BP2, CGN, NECTIN3, TWF2, PARD3B, TRIM25, NIBAN2, UACA, FRMD4B, FNBP1L, ZDHHC5, PGK1, PAK2, CTTN, PALM, KIF5B, KHDRBS1, PLEKHA1, FERMT2, VCPIP1, FXR1, DLG1, MAGI1, LUZP1, CD2AP, PPP2R2A, ISG15, TJP1, CRK, MPRIP, KIAA1217, PPP1R13B, STOM, SF1, PTPN11, SEPTIN9, LARP1, SLITRK4, DVL3, DBNL, ABLIM3, DHX9, SH3KBP1, PFKL, DPYSL2, BRD4, VASP, CCDC85C, LPP, ERC1, LZTS2, RASSF8, EPB41, SIPA1L1, PICALM, TJP2, PLEKHA6, USP6NL, PLEKHA5, DNAJB1

Column: biolopen-14-061811.nxml-Table_3-BL-Afadin_full_list
Genes (94): SORBS1, LRRFIP1, LIMA1, CTTN, DVL3, ISG15, EIF4ENIF1, OAS1, MYO1B, ABLIM1, KANK2, CLMN, DLG1, CTNNA1, COBLL1, KIAA1217, EPB41, PXN, LMO7, TP53BP2, PTBP1, SHROOM2, XRN1, LAD1, PLEKHA6, ERBIN, WDR11, TJP2, VASP, RASSF8, DIAPH2, FLNB, SH3KBP1, FAM91A1, SEPTIN9, CRK, LASP1, NEDD4L, SORBS2, UTRN, ABLIM3, LPP, PICALM, HNRNPK, SCRIB, ANK3, TLN1, USP7, CGN, PFKL, TJP3, CD2AP, NECTIN2, LUZP1, RAP1A, ARHGAP32, STAT3, EPB41L1, SIRT2, SIPA1L1, SLC25A1, CRIP2, DBN1, ZYX, TRIM25, USP6NL, DPYSL2, ABR, SH3RF1, EPS8L2, PPL, CRKL, TJP1, CTNND1, PARD3B, DBNL, NCK1, SHROOM3, NECTIN3, PDLIM5, NHSL3, PPP1CB, ARHGAP29, PTPN11, FRMD4B, KIAA1671, ABLIM2, CORO1C, VCL, SF1, CNOT12, SWAP70, VCPIP1, PLEKHA5

Column: biolopen-14-061811.nxml-Table_3-On_both_lists
Genes (55): EPB41L1, CTNNA1, ERBIN, EPS8L2, ANK3, ARHGAP29, USP6NL, LZTS2, NECTIN2, LPP, SF1, SORBS2, PTPN11, TJP1, PFKL, VCPIP1, NECTIN3, PLEKHA6, SCRIB, KIAA1217, FRMD4B, TRIM25, FAM91A1, ARHGAP32, TJP3, PPL, DVL3, CTNND1, NCK1, SWAP70, VASP, PICALM, SIPA1L1, DLG1, EPB41, DBNL, PLEKHA5, PARD3B, RASSF8, CD2AP, CTTN, SH3KBP1, LAD1, ABLIM3, LASP1, LUZP1, TP53BP2, ISG15, PPP1CB, SEPTIN9, CGN, TJP2, DPYSL2, PTBP1, RAP1A

Column: biolopen-14-061811-TableS1.xlsx-All_Proteins-Full_data_set
Genes (942): SACK1B, LUC7L3, WDR46, ACLY, CNDP2, EEF1B2, LONP1, ELOVL1, CTNND1, OCLN, ABI1, SPTBN1, PLS1, LUZP1, SART3, KDELR2, HNRNPH2, ETFA, TLN1, PATL1, SF1, GAK, HNRNPR, OTUB1, TOP2A, TMEM43, HSPH1, PIP4K2B, PTGES3, DLG1, SEPTIN7, FAM91A1, ALB, HAUS6, ARHGAP32, VIM, ACTB, PTBP1, NOC2L, HP1BP3, POLR1E, SNRPD1, ARL8B, AP2B1, SIPA1L3, JMJD1C, SLC25A11, SEPTIN9, TUBB, RAP1GAP2, PPIP5K2, NEDD1, CCT3, MYO1C, ABR, MISP, TXNL1, RAP2C, USP6NL, RAPH1, CAV1, CAND1, HSPG2, PRP4K, DDX24, PCYT2, AP2A1, MARCKSL1, GARS1, NOP56, TUBA1B, KIAA1217, USP53, SFXN3, AMPD3, EPS8, PPIB, RAB7A, CCDC88C, SPTAN1, PFN2, JPT2, RBM39, NOP58, PTPN11, ABCF2, NUMB, KIAA1671, PALM3, KLC1, LGALS7B, TRIM25, ARPC1B, TWF1, PXN, SLC25A5, LZTS3, TUBB4B, DDX46, SHROOM3, MARK3, MYO1D, BCAS1, PDK1, DDX6, IPO7, CSTB, EIF2B4, CORO1C, PRRC2A, SCYL2, S100A10, ENTR1, NUMBL, PSMD4, PLEKHG3, EIF4G2, PIP4K2A, CYP1B1, ACOT9, YWHAE, ENO1, MB21D2, VPS51, PCMT1, H1-1, CTBP1, SLC25A13, ARF6, COPG2, HNRNPF, PRKAG1, DHRS7B, NOXA1, CLPTM1L, HSD17B10, RPS6KA1, TMPO, DYNC1LI2, BAG3, ACSF2, EHBP1, RAB10, DHX9, ARFIP2, MYL6, HK1, PLEKHA5, DNM2, MPRIP, PPP2R3A, DPYSL2, NKAP, PRXL2A, DLG5, PLA2G4A, YTHDC2, U2AF2, ABCE1, NOP2, LDHB, RSU1, HS1BP3, TCP1, OSTF1, PALM2AKAP2, HADH, GLS, PDLIM5, RPS7, RPL30, MED19, ARHGAP21, EFHD1, OAS2, MYH14, PPP1R18, HNRNPD, U2AF1, TUBB2B, BANF1, ARFIP1, EPS8L2, ARL5A, HSPD1, KIF13B, ANXA5, BCAP31, ATP5F1A, DIAPH2, SRGAP2, HNRNPU, ZC3HAV1, PTPRCAP, RTN4, CAMSAP2, RSRC2, CCT6A, IGF2BP1, PSMD12, ADIRF, DDX17, ARHGAP5, RPL3, MAGI1, SEC24B, ATP6V1H, CAMSAP1, HACL2, RACK1, POLR1A, SEPTIN10, PSMD8, TBL3, ANK3, ISG15, ARPC2, TAF3, ACOT7, COBLL1, KHDRBS1, SLC25A3, NHP2, SLK, RAB5B, DCLK1, TRPV4, KNOP1, RPN1, PYGB, ARCN1, RPS12, CLMN, YWHAG, LRRFIP1, NDEL1, IL36RN, HNRNPK, PPA1, CTNNB1, DOCK4, PNP, MYH10, DSTN, USP7, RIOK1, CDH1, NAP1L4, GART, NECTIN2, FNBP1L, ADAR, PRUNE1, COMMD9, AHSA1, RPL14, PKP4, ETF1, HDLBP, H1-3, RPL9, EIF5B, TXNIP, SEC24C, SRSF2, RPS28, SREK1, ALDH18A1, CTNNA2, PKP2, KIF5B, SSR4, SRSF7, SAR1A, ACTA1, GAB1, THOC2, NMNAT1, DRG2, NAT10, VASP, CLTC, ABCD3, USP43, MYH9, ARGLU1, CHMP4B, ESYT2, HNRNPM, RPL7, RPL28, ASAP1, TUBA4A, CNOT10, CEACAM1, RPL15, EEF1A1, PLEKHA7, IDH2, EIF4G1, SNX4, MCM3, GRB2, FAM50A, COL17A1, KRT73, ARFGAP3, ACADSB, FAM114A2, EXOC4, WDR3, RPS14, DSG2, DBT, ABLIM2, TNS3, SREK1IP1, RPL22, CSDE1, PCCA, TRIR, TXN, IPO5, H1-0, RBM12, ANKHD1, RPL8, ABLIM1, DAO, CDK5, MYO5B, RPS3A, HACD2, IGBP1, MRE11, TJP3, FCHO2, H1-2, SEC61A1, UPP1, RPS27, CCT4, SH3KBP1, SEC61B, CAPN1, SHC1, SH3RF1, PALM, EPB41, KPNB1, PRPF40A, LASP1, ARHGAP29, MARK2, AGFG1, AP3D1, VDAC1, LBR, MAP2K1, SRPK1, CCN1, SRP54, MYZAP, WWOX, DBNL, VPS35L, FLII, CNP, FARP1, EML4, PGD, DYNC1H1, PPP2R5D, RABL6, DDX18, PGK1, DCTN1, NUCLEOLIN, RPL18, CAPG, DCP1A, IFI44, RPS8, SCEL, RPS3, SERBP1, EIF5, SURF4, CLU, GCAT, FRMD4B, PUF60, CAP1, RPL19, ERICH6B, RRAS2, FXR1, CHD4, ESYT1, PAK4, PAK1IP1, EIF2A, LMO7, SUCLA2, PRMT7, CCT8, CIP2A, MLLT6, RPL13, COPG1, TUBB4A, CEP170, SLC25A6, EEF2, UNC45A, ADGRE5, H1-5, CYLD, POLR2H, YAP1, RAB5C, PABPC1L, RNPS1, HSPA1A, CAPZB, MYO5A, RPL24, NUP214, RAP2A, USP15, CDV3, FBL, SDCBP, NOB1, EIF4A3, CYTH3, JUP, SSH3, NHS, HNRNPA1, CA2, SUPT16H, SOD1, ACTBL2, SERPINH1, ARPIN, MED1, EPS8L1, RPS4X, ARL6IP4, PPP2R2A, LLPH, KRT18, STAU1, DBN1, AKAP17A, DHX15, LPCAT3, SH3GL1, YTHDF2, SFXN1, S100A8, EPRS1, H1-10, MYO6, DYNLL1, NIFK, CHD6, TUBB3, UACA, TCOF1, PDAP1, DNAAF9, ATP5F1C, NPEPPS, BUB3, ARHGEF17, AGPAT1, PHB2, ITPR3, PRPS2, SCAF1, SON, EZR, LYPLA2, SAMHD1, MOB3B, ATL3, ELAVL1, ANXA7, NECTIN3, IGF2BP3, SND1, ARFGEF1, ADAMTS1, GNAS, TMEM33, CGN, KDM2B, ARL1, RAB11FIP2, DVL3, PPP6R3, RANBP2, RUVBL1, HSPA5, RIPK1, FASN, PRPF38B, ABCF1, HSBP1, HNRNPL, WARS1, PDCD6IP, VPS35, RPL23, SH3BP2, CRYBG1, NHSL3, ARHGAP31, HAUS2, DNAJB1, GNL3, RPS11, RPLP0, ROCK2, VAMP3, MACROH2A2, EIF4ENIF1, TNS1, FLNA, SYNE2, MSRB3, EIF2AK2, BCAS3, RNF214, MCCC2, MYOF, WIPI2, WDR37, TRIM23, PPIG, RASSF8, PLEKHA6, RPL34, CDC42EP1, NDRG1, SNCG, TMOD3, PNN, CFL1, NIBAN2, UBE2M, RHOG, ARL3, TIMM50, UNC13B, LPP, WASL, PDLIM7, MTHFD1, TMCO1, ABCA3, SMAP1, SNAP23, PIP4K2C, OAS1, ITGB1, VDAC2, CARMIL1, HSPA9, MSN, PLB1, ATP2A2, ARHGAP12, RPL12, TTLL12, UGDH, ARFGAP2, RPS26, SPNS1, CNN3, LSR, EHBP1L1, TUFM, EPB41L1, STAT1, LARP1, ANXA1, C1orf35, DDX39A, QARS1, EVPL, RAB11FIP5, UTP6, ACACB, IGSF11, CFDP1, TOP1, WIPI1, CAMK2D, PRDX1, RAP2B, UTRN, VCPIP1, LLGL1, NANOS2, MCM7, TBC1D5, RAB6A, CAD, MCCC1, CTTN, SLC25A1, PLEC, PAK2, ENAH, ACIN1, TAOK3, CHD5, PHLPP2, ZDHHC5, SLC3A2, RPF2, SRSF6, NEBL, TM9SF3, PPP4R3A, KANK2, TPM3, PHACTR4, BBS12, PPP1R10, USP14, NHSL1, MICALL1, PRKACB, SEC24A, WDR11, PLIN3, RTCA, DGKA, MYO1E, IRAK1, CXADR, RBBP6, PSMD3, DKC1, ABLIM3, NONO, PARD3B, UBE2L3, YKT6, RBM25, TWF2, GSTP1, RAB1A, HSP90AB1, FLNB, MAP4, PC, SULF2, BABAM2, PFKP, PPL, RRBP1, MTDH, TJP1, KPNA4, CLIP1, EFNB1, CCDC85C, DDX21, SEC23A, DSP, SRRM2, CRYAB, MACROH2A1, ZFR, YWHAQ, LUC7L2, LIMD1, SF3B1, JCAD, SECISBP2, GTF2A1, COPZ1, SNAP29, SEC16A, SUCLG1, AKAP13, MACC1, VDAC3, RAB21, DDX3X, CYFIP1, RPS20, CNOT12, RAB1B, SQOR, ZCCHC17, STOM, THRAP3, CCT2, YWHAZ, TTF1, MLH1, PCK2, DRG1, KIDINS220, MAGI3, AP2M1, HEATR5A, PTPN23, SNX9, SULT1A1, CLINT1, TES, NEDD4L, HIP1R, TUBB6, DMD, EIF2B3, RSL1D1, LARP7, SFT2D2, SLC35A3, DNAH12, RPL13A, NAMPT, ACTN1, EYA3, LLGL2, MAP2K3, SART1, FN1, EIF4B, TRIOBP, RAN, TECR, RAP1A, FARSA, MX1, TTN, NPM1, NRAS, PLEK2, EIF4H, TMEM91, STAT2, ZYX, UBE2L6, EIF2AK3, ARL13B, GSDMD, NCAPH, SAP18, DHX29, ERC1, SWAP70, PSMD14, TTC27, HADHA, POLR1F, ZC3H4, HMGXB4, PDLIM1, PLEKHA1, STK38, EIF1AD, LMNA, NUP160, RPL18A, EIF2S3, MYO1B, HEATR1, GAPDH, SPART, RPS9, NSMAF, SFPQ, PKM, PPFIBP1, TNPO3, ANKRD17, NUP155, EEF1D, SULT1C4, GNL2, LIMA1, PCCB, TACC1, GTF3C4, CASP8, BCAR1, MCU, TEN1, RPS23, EXOC3, AP3M1, CEP55, IDO1, CASP10, ARF4, NCK2, PRKAA1, KRT15, EIF4A1, NCK1, U2SURP, CRKL, CSNK1A1, YES1, PPP1R12A, EIF2S1, SMARCA5, CCDC25, NARS1, RPS16, EHD4, UBAP2, BRIX1, TUBB1, PTPN12, STK10, SEH1L, CAST, EFL1, PLCH1, C11orf52, VAMP5, TRIP6, EPB41L5, DDX42, CNOT11, SUGP1, ATRX, VCL, HSD17B12, SIRT2, SERPINB5, SNRNP200, COPA, CCT5, ACSS1, MYBBP1A, TP53BP2, EIF4A2, SAP30BP, MATR3, OFD1, SLC35A1, KTN1, PATJ, SRRM1, RHOA, CANX, NKTR, SRP72, SMG9, TJP2, GALK1, HNRNPA2B1, SLITRK4, PRPS1, SORBS1, BLVRA, EEF1AKMT4, CLDN2, EPB41L2, RAB3D, CRIP2, SORBS2, PFKL, CKAP5, SNX1, PHB1, PEBP1, CD2AP, SRSF11, GSN, NDUFA10, HNRNPH1, RPS17, PPP1R13B, SUCLG2, ARF1, RP9, PPP1CB, ATG2B, EPS15L1, SORBS3, BRD4, DDX19A, SCRIB, SYNPO, TAGLN2, RPS15A, CAPZA2, XRN1, ASNS, ACACA, STAT3, SPR, TAOK1, MAP4K4, BCLAF1, RPL7A, NUMA1, IARS1, PEA15, PCBP2, RPL10, CTNNA1, BCL7B, UTP23, PYM1, ATP6V1A, PARD3, CIRSR, CDK6, H2AC25, RPL11, NDUFA12, H1-4, UTP4, INPP5F, AIMP2, SIPA1L1, AHNAK, COPB1, GSTCD, VAPB, TPM4, ERBIN, ATP1A1, SLC2A1, IQGAP1, VAPA, ZBTB21, FERMT2, PICALM

Column: biolopen-14-061811-TableS1.xlsx-Proximal_Proteins-Proximal_proteins_ranked_by_SAINT_score
Genes (151): ERICH6B, WASL, NECTIN2, PALM, LPP, PTBP1, ABLIM1, PARD3, FXR1, RRBP1, GAB1, ERC1, ACACB, PPP1CB, CRKL, USP6NL, NIBAN2, RSU1, LZTS3, PTPN11, FERMT2, PRUNE1, FARP1, CDK6, FNBP1L, MYO1B, NEDD4L, CCDC85C, CARMIL1, EXOC3, ZYX, TJP1, KHDRBS1, ZDHHC5, SHROOM3, SORBS3, ABLIM3, NCK1, LMO7, PKP4, ITPR3, CORO1C, SIRT2, DNAJB1, TJP2, BRD4, CD2AP, FRMD4B, UTRN, DDX17, HNRNPK, CRIP2, DHX9, ABR, CLMN, KANK2, SCRIB, NHSL3, RAB5B, COBLL1, PAK2, SORBS1, TLN1, PDLIM5, DBNL, CTNNA1, PAK4, ISG15, VCL, SIPA1L1, LUZP1, SLITRK4, PFKL, LASP1, EIF4ENIF1, DBN1, SF1, USP7, PPL, CNOT12, TP53BP2, EPB41, CXADR, PLEKHA5, CTTN, SLC25A1, ABLIM2, NECTIN3, PPP1R13B, UACA, TRIM25, DLG1, FLNB, ACSF2, KIAA1217, PARD3B, LAD1, SNAP23, SEPTIN9, ANXA1, PICALM, MYO1E, AP2A1, ARHGAP32, MAGI1, STAT3, PPP2R2A, FAM91A1, ANK3, RAP1A, ERBIN, TJP3, PXN, CGN, SORBS2, DPYSL2, SH3RF1, SH3KBP1, XRN1, EPB41L1, VASP, LARP1, VCPIP1, TXNL1, MARK2, PLEKHA1, CTNND1, KIF5B, PGK1, STOM, MPRIP, CSNK1A1, LRRFIP1, DBT, EIF4B, PLEKHA6, LIMA1, ARHGAP29, PLEKHA7, KIAA1671, DVL3, WDR11, GRB2, TWF2, SWAP70, EPS8L2, RASSF8, OAS1, ACSS1, DIAPH2, MAGI3

Column: biolopen-14-061811-TableS1.xlsx-Differentially_Proximal-Differentially_Proximal_proteins_between_screens
Genes (152): MAGI3, ERICH6B, EPS8L2, FNBP1L, CD2AP, ITPR3, RRBP1, PKP4, NECTIN3, PPP1CB, SLITRK4, ERBIN, ACSS1, TP53BP2, GAB1, EIF4B, LRRFIP1, KIAA1217, TWF2, CARMIL1, ABLIM3, VCPIP1, RSU1, STAT3, PARD3, MYO1B, UTRN, VCL, PPP2R2A, PALM, PFKL, DVL3, CTNND1, ANK3, CLMN, CORO1C, TJP3, PGK1, ACACB, DPYSL2, FXR1, ISG15, PXN, CTTN, EXOC3, PDLIM7, FAM91A1, PLEKHA5, MPRIP, ARHGAP29, CSNK1A1, USP6NL, SNAP23, GRB2, LAD1, NIBAN2, ARHGAP32, LPP, BRD4, EPB41L1, TJP1, SCRIB, TRIM25, PLEKHA1, CNOT12, CXADR, LARP1, FARP1, SF1, TJP2, LUZP1, CGN, NEDD4L, SH3RF1, SIRT2, PARD3B, RAP1A, SORBS2, WASL, TXNL1, CCDC85C, STOM, ANXA1, PAK2, FLNB, PPP1R13B, ABLIM1, DIAPH2, RAB5B, KIF5B, SH3KBP1, PTPN11, FERMT2, CDK6, UACA, KANK2, AP2A1, ABR, SORBS1, DBT, NCK1, CTNNA1, MARK2, SLC25A1, LMO7, MAGI1, DLG1, PICALM, ZYX, SHROOM3, FRMD4B, EPB41, ERC1, SEPTIN9, VASP, NECTIN2, DDX17, USP7, LASP1, KIAA1671, PAK4, XRN1, MYO1E, SHROOM2, CRIP2, COBLL1, PTBP1, PDLIM5, PRUNE1, DBNL, EIF4ENIF1, LIMA1, ZDHHC5, RASSF8, SWAP70, SIPA1L1, PLEKHA7, KHDRBS1, LZTS3, HNRNPK, ABLIM2, SORBS3, PPL, ACSF2, NHSL3, OAS1, DNAJB1, DHX9, WDR11, PLEKHA6, TLN1, CRKL

Column: biolopen-14-061811-TableS2.xlsx-Overlap_with_BioGRID-Table_S2_Overlap_of_our_lists_with_BioGRID
Genes (251): FGF9, VCAM1, TIPARP, PTPRU, NTRK1, SIPA1L2, MINK1, ROCK1, RPA4, SLC7A5, PRICKLE3, ARL14, TBC1D25, NR2C2, YWHAZ, ESR1, SLC19A1, SRGAP2, CCNF, F11R, MACF1, CEP131, NOTCH2, LSR, SLC3A2, DNMBP, DEPDC1B, CDC42BPA, WWTR1, VANGL1, GNL2, HORMAD2, ARL15, JCAD, ATF1, PKP2, PHLDB2, FAM110B, HRAS, KIRREL1, FAM171B, YES1, KCNB2, LLGL1, ANKRD34A, ARHGAP39, CUL4A, SRSF12, DSC2, EFR3B, DCLK1, CUL7, PPP1R9A, SEC62, SSX2IP, FAM53C, PRKN, PTPN14, SH3PXD2A, FRMD6, TMEM184A, LYN, DST, SIPA1L3, KCTD3, OFD1, ZRANB1, CAPZA2, C1QTNF1, OCLN, ARIH1, FN1, ARRB2, RASAL2, PFN1, FUOM, PPFIBP1, PTPN13, TNRC6A, KLHDC3, ID2, NIN, NIBAN2, CCDC8, BAP1, WDR6, RAP2A, FAM110A, TTN, DENND1A, PLCH1, ADGRL2, CTNNB1, SHB, SLC6A8, CCDC88C, DCAF15, EGFR, KMT2A, SLC1A5, YWHAG, APC, ITGA4, HSPA8, CGNL1, SENP3, TMF1, SSUH2, KIF13B, CDC42, HSPA5, PRNP, USP9X, TPGS1, EPHA2, RAP1GAP, NCK2, JUP, MLLT6, PATJ, ITGB1, EIF4E2, TRIP11, MARCKS, HNRNPA1, HIF1AN, ERBIN, TESK2, NAA38, RPL35A, ROR2, GIGYF1, ARF6, PCDH7, YKT6, CPNE2, DLG5, SLC38A2, CEPT1, USP54, ENTR1, BASP1, FAM171A2, MTUS2, EFNB1, EFR3A, SACK1B, LRFN1, MEN1, NUMB, PAK6, CEP89, VANGL2, SMC5, TRIM67, PHACTR4, MAPT, BIRC3, LZTS1, SNX27, ILDR2, KBTBD4, ANKRD26, CPNE8, ARL4C, USP21, KRAS, EPB41L5, OBSL1, CDH1, FLOT2, CEP152, FAM171A1, NRAS, MARK3, HDAC6, RPA2, AGAP1, KIF14, ADCY9, YWHAB, PEAK1, YWHAQ, KIDINS220, CDC25B, FGL1, ATP2B1, SYDE1, BCR, LGR4, YWHAE, PSMD1, SLC4A7, MPHOSPH9, C9orf78, RPA1, SLC6A15, RPA3, CS, SLC12A2, ARHGAP21, EFNB2, FRS2, LATS2, CYP1A1, CDCA3, SDK2, EPHB3, MAP4K4, RAB3IP, GCC2, CDK16, GOLGB1, TCHP, CBY1, XPR1, ZNF382, CCDC88A, CEP192, TNRC6B, NECTIN2, NECTIN3, ARL13B, RNF4, SIRT7, DTNA, RNF146, RICTOR, ZBTB21, SHROOM1, SDK1, MYC, DSG2, YWHAH, YAP1, AMOTL1, SLC38A1, NUP35, KSR1, MRPS11, NECTIN1, CAV1, SOCS6, WDR5, SPECC1, LMO2, ZNF638, HSPA2, EPHA7, BICD2, RHOB

Column: biolopen-14-061811-TableS2.xlsx-Overlap_with_BioGRID-Unnamed_1
Genes (7): SHROOM3, SORBS1, KIAA1671, UTRN, NHSL3, ABLIM2, LIMA1

Column: biolopen-14-061811-TableS2.xlsx-Overlap_with_BioGRID-Unnamed_2
Genes (16): TXNL1, GRB2, PAK4, PKP4, MAGI1, PLEKHA7, CXADR, MARK2, ZDHHC5, PPP1R13B, PARD3, SORBS3, SNAP23, PLEKHA1, CCDC85C, GAB1

Column: biolopen-14-061811-TableS2.xlsx-Overlap_with_BioGRID-Unnamed_3
Genes (20): LZTS2, SIPA1L1, SCRIB, USP6NL, TP53BP2, CTNND1, RASSF8, FRMD4B, CTNNA1, ABLIM3, PLEKHA5, ARHGAP29, ARHGAP32, TJP2, SORBS2, TJP1, RAP1A, KIAA1217, DLG1, CGN

Column: biolopen-14-061811-TableS2.xlsx-Lists-BL-Afadin_Interactors_from_Table_1
Genes (95): SIPA1L1, XRN1, ABLIM2, SHROOM3, SCRIB, DLG1, TLN1, CRKL, PTPN11, PLEKHA5, TP53BP2, ZYX, ABLIM3, DPYSL2, FRMD4B, PDLIM7, USP7, CLMN, UTRN, VASP, SLC25A1, CGN, CTTN, HNRNPK, KIAA1217, LRRFIP1, CTNND1, LPP, STAT3, NECTIN3, ABR, CORO1C, PPL, ISG15, ARHGAP32, PXN, PICALM, VCPIP1, ANK3, NCK1, CRK, EPS8L2, PTBP1, KIAA1671, PPP1CB, ABLIM1, PFKL, SHROOM2, FLNB, COBLL1, KANK2, EPB41, VCL, OAS1, SORBS1, RASSF8, EPB41L1, SH3RF1, SEPTIN9, ARHGAP29, CRIP2, RAP1A, LASP1, DBNL, PDLIM5, CNOT12, SWAP70, WDR11, SORBS2, TJP2, MYO1B, SF1, LUZP1, NEDD4L, NHSL3, LAD1, CD2AP, LMO7, DVL3, TJP1, ERBIN, LZTS2, USP6NL, SH3KBP1, FAM91A1, CTNNA1, PARD3B, DIAPH2, EIF4ENIF1, TJP3, NECTIN2, TRIM25, LIMA1, PLEKHA6, SIRT2

Column: biolopen-14-061811-TableS2.xlsx-Lists-BIOGRID
Genes (294): SSUH2, CS, LRFN1, ADCY9, KIDINS220, SIPA1L3, SSX2IP, CEP152, CCDC8, HSPA5, MARK3, CDC25B, RPA2, BCR, SACK1B, SMC5, EPB41L5, YWHAZ, TNRC6A, FAM53C, CEP131, NECTIN2, TNRC6B, FN1, ZBTB21, EGFR, GCC2, PRKN, YAP1, PTPRU, CTNNB1, ARF6, MEN1, ARRB2, KIF13B, ARHGAP21, MAP4K4, RNF4, ARHGAP32, TMEM184A, CEP89, XPR1, SIRT7, RAB3IP, PAK6, SRSF12, OBSL1, SCRIB, YES1, SLC12A2, MINK1, YKT6, EPHA7, PFN1, RHOB, VCAM1, TESK2, HSPA8, EFNB1, NAA38, ILDR2, CEPT1, USP9X, EFNB2, YWHAQ, SLC38A1, FAM171B, SLC6A15, NUMB, DENND1A, PPP1R13B, LMO2, HRAS, CDCA3, CGNL1, SYDE1, SRGAP2, DNMBP, SNX27, PLEKHA7, YWHAE, MTUS2, SORBS2, PKP2, FAM171A2, SLC7A5, PSMD1, PRICKLE3, SLC19A1, ITGB1, SH3PXD2A, ABLIM2, PKP4, CAV1, SIPA1L2, KIAA1671, GOLGB1, TRIM67, NTRK1, MAPT, ITGA4, PTPN13, NCK2, RAP2A, CDC42BPA, TJP1, CEP192, KIF14, KIRREL1, NECTIN3, RPA4, HDAC6, NRAS, CCDC85C, ATP2B1, LLGL1, BAP1, ZNF638, CDH1, CYP1A1, KRAS, FAM110A, LZTS2, FLOT2, PLEKHA1, KIAA1217, SDK2, CAPZA2, USP54, WWTR1, GIGYF1, BASP1, RPA3, MRPS11, TCHP, SHB, EFR3B, TP53BP2, ARIH1, DST, KMT2A, PPFIBP1, PTPN14, ZDHHC5, FRMD6, OFD1, NIBAN2, MLLT6, SEC62, ADGRL2, C1QTNF1, TPGS1, ID2, CCNF, EIF4E2, BICD2, TXNL1, APC, UTRN, DSC2, DEPDC1B, RAP1GAP, KCNB2, EFR3A, JCAD, ERBIN, DLG5, FAM171A1, CUL7, SENP3, PEAK1, NIN, DCLK1, SIPA1L1, RAP1A, ARHGAP29, FGL1, WDR6, PHLDB2, SHROOM3, HIF1AN, SDK1, SORBS3, YWHAH, FGF9, YWHAG, CPNE8, NHSL3, AGAP1, PHACTR4, MACF1, USP6NL, CXADR, SLC3A2, GRB2, RASAL2, SOCS6, HSPA2, ARL15, CTNNA1, TRIP11, SLC4A7, RPA1, MPHOSPH9, CGN, FRMD4B, NR2C2, PRNP, SORBS1, LSR, KLHDC3, TIPARP, DSG2, LGR4, KBTBD4, CCDC88C, PLCH1, CBY1, SPECC1, NOTCH2, YWHAB, HNRNPA1, HORMAD2, RPL35A, JUP, KCTD3, EPHA2, CCDC88A, GAB1, TJP2, DLG1, MYC, PCDH7, ATF1, ROR2, RICTOR, SLC1A5, TMF1, ARL14, RASSF8, KSR1, USP21, PPP1R9A, MAGI1, ZNF382, ABLIM3, ROCK1, EPHB3, ANKRD34A, PARD3, PLEKHA5, ESR1, FUOM, PATJ, DCAF15, VANGL2, PAK4, DTNA, CDK16, CUL4A, ENTR1, BIRC3, C9orf78, ZRANB1, NUP35, TTN, TBC1D25, SLC38A2, CPNE2, LYN, WDR5, SLC6A8, F11R, CTNND1, LATS2, ARHGAP39, CDC42, SHROOM1, VANGL1, GNL2, ANKRD26, LIMA1, ARL13B, RNF146, AMOTL1, MARCKS, LZTS1, SNAP23, MARK2, NECTIN1, FAM110B, OCLN, ARL4C, FRS2

Column: biolopen-14-061811-TableS2.xlsx-Lists-BIOGRID_stringent
Genes (46): KMT2A, NECTIN3, RNF146, LATS2, KRAS, HRAS, YWHAG, YWHAB, YWHAE, EPHB3, FRMD4B, SORBS1, OCLN, YWHAZ, SSX2IP, NCK2, SOCS6, NRAS, F11R, NECTIN1, MAGI1, SORBS2, NECTIN2, SMC5, YWHAH, TJP1, CTNNA1, KLHDC3, PFN1, BCR, SIPA1L1, USP9X, RAP1GAP, CYP1A1, YWHAQ, AFDN, GRB2, RAP1A, LMO2, HDAC6, NOTCH2, MEN1, FGL1, PRKN, ZRANB1, LZTS2

Column: biolopen-14-061811-TableS2.xlsx-jVenn_Table1_vs_Table2-BL-Afadin_Alone_Interactors_from_Table_1
Genes (38): USP7, DIAPH2, TLN1, PDLIM5, SORBS1, STAT3, ABLIM1, CLMN, CORO1C, EIF4ENIF1, VCL, CRIP2, LIMA1, SHROOM2, KANK2, SLC25A1, KIAA1671, ABR, UTRN, CNOT12, COBLL1, FLNB, SIRT2, NHSL3, OAS1, SHROOM3, PXN, WDR11, HNRNPK, SH3RF1, XRN1, NEDD4L, ABLIM2, LRRFIP1, MYO1B, DBN1, LMO7, ZYX

Column: biolopen-14-061811-TableS2.xlsx-jVenn_Table1_vs_Table2-Afadin-BL_Alone_Interactors_from_Table_2
Genes (49): SNAP23, ZDHHC5, STOM, PPP2R2A, DNAJB1, DDX17, FERMT2, MAGI3, ERC1, TXNL1, PAK2, ANXA1, GRB2, PARD3, SLITRK4, UACA, MPRIP, PALM, KIF5B, PGK1, PKP4, CSNK1A1, BRD4, PRUNE1, MAGI1, GAB1, RSU1, FXR1, EIF4B, SORBS3, MARK2, CARMIL1, CXADR, RRBP1, EXOC3, NIBAN2, KHDRBS1, CCDC85C, PPP1R13B, DHX9, PAK4, PLEKHA1, RAB5B, CDK6, LARP1, FNBP1L, PLEKHA7, ACSS1, TWF2

Column: biolopen-14-061811-TableS2.xlsx-jVenn_Table1_vs_Table2-Interactors_Shared_on_BL-Afadin_and_Afadin-BL_lists_on_Table1_Table_2
Genes (56): PTPN11, EPB41, SWAP70, TJP1, LAD1, DLG1, TRIM25, SH3KBP1, PLEKHA5, ARHGAP29, CTNND1, CTTN, ERBIN, ISG15, VASP, LUZP1, LPP, SF1, SORBS2, NECTIN2, CRK, PPL, CRKL, NECTIN3, ARHGAP32, CGN, USP6NL, FAM91A1, SCRIB, DVL3, ANK3, TJP3, PARD3B, LASP1, CTNNA1, SIPA1L1, TP53BP2, PICALM, PFKL, EPB41L1, ABLIM3, SEPTIN9, PPP1CB, TJP2, PLEKHA6, RASSF8, KIAA1217, CD2AP, DPYSL2, RAP1A, DBNL, PTBP1, FRMD4B, NCK1, VCPIP1, EPS8L2

Column: biolopen-14-061811-TableS5.xlsx-Sheet1-Table_S5_Differential_enrichment_of_proteins_identified_in_parental_MDCK_cells_versus_ZOdKD_MDCK_Cells
Genes (151): PLEKHA6, PPP1R13B, ZDHHC5, ERBIN, SHROOM3, CCDC85C, VCL, ARHGAP32, KANK2, WDR11, LIMA1, XRN1, SLC25A1, PAK2, EPB41L1, KIAA1217, FAM91A1, PLEKHA5, BRD4, NHSL3, PKP4, AP2A1, ARHGAP29, VASP, SNAP23, SHROOM2, ACSF2, RAB5B, CTNND1, ACSS1, FARP1, CORO1C, CTTN, ANK3, RSU1, PRUNE1, DPYSL2, DDX17, PFKL, RASSF8, CXADR, CNOT12, KIF5B, ERC1, ITPR3, EPB41, PALM, STOM, ISG15, NCK1, EXOC3, LARP1, SWAP70, EIF4B, MPRIP, CTNNA1, ACACB, LASP1, TWF2, MAGI3, CRIP2, MAGI1, LUZP1, SH3RF1, NEDD4L, FXR1, DBT, FERMT2, GRB2, ERICH6B, CGN, NECTIN3, TRIM25, CDK6, PICALM, GAB1, PLEKHA7, DBNL, EIF4ENIF1, SORBS1, TP53BP2, PGK1, FLNB, ZYX, TJP2, USP6NL, DNAJB1, TJP1, SORBS3, FNBP1L, SLITRK4, SIRT2, MYO1E, COBLL1, ANXA1, DHX9, PTBP1, UTRN, PTPN11, SIPA1L1, PXN, PPP1CB, PAK4, RRBP1, CD2AP, PPL, KIAA1671, ABR, PLEKHA1, USP7, MYO1B, PDLIM5, TXNL1, DIAPH2, EPS8L2, LZTS3, TJP3, NECTIN2, TLN1, SCRIB, LRRFIP1, KHDRBS1, STAT3, PPP2R2A, ABLIM3, PDLIM7, SH3KBP1, LPP, SF1, RAP1A, NIBAN2, WASL, ABLIM1, VCPIP1, FRMD4B, ABLIM2, SEPTIN9, CSNK1A1, CLMN, OAS1, CRKL, DLG1, UACA, SORBS2, PARD3, MARK2, LMO7, CARMIL1, PARD3B, DVL3, HNRNPK

Column: biolopen-14-061811-TableS6.xlsx-Sheet1-Table_S6_Matches_with_other_Screens_Listed_alphabetically
Genes (41): PLEKHA7, USP6NL, SCRIB, UTRN, PLEKHA5, DLG1, KIAA1217, EIF4ENIF1, TJP1, NCK1, KANK2, SIPA1L1, NIBAN2, NECTIN2, ARHGAP32, ERBIN, TRIM25, RASSF8, MAGI1, SORBS1, KIAA1671, SHROOM3, PLEKHA1, CXADR, CTNNA1, UACA, CGN, PPP1R13B, PKP4, TXNL1, GAB1, PAK4, TP53BP2, ARHGAP29, PARD3, ZDHHC5, LZTS2, CCDC85C, FRMD4B, CARMIL1, TJP2

Column: biolopen-14-061811-TableS6.xlsx-Sheet1-Unnamed_1
Genes (20): PAK4, PGK1, CXADR, CTNNA1, NECTIN2, CCDC85C, SLITRK4, MARK2, ZDHHC5, SCRIB, PLEKHA5, PKP4, DLG1, NECTIN3, TP53BP2, SHROOM3, RASSF8, SNAP23, PPP1R13B, USP6NL
